Paper: PMC8693823
Source: Rummagene, which extracts columns of genes from supplementary tables. Genes are given as human symbols even where the study used another organism, and not in the table's order.

Column: CCR3-9-e05124-s001.xlsx-Variants_123_Filter_Variants-RefSeq_Genes_105_20201022_v1_NCBI
Caption: a pathogenic effect. 14 A full list of detected variants is provided in Table **S1**  Tab S1  Click here for additional data file
Genes (19): ANKRD36 ATN1 C1GALT1C1 CACNA1B CACNA1I CCDC171 FAT1 FOXD4 IQSEC3 KRT6B MED12 MUC16 MUC5B NBPF1 NCOR2 PDE4DIP RP1L1 TBC1D4 VPS13A

Column: CCR3-9-e05124-s001.xlsx-Variants_123_Filter_Variants-Unnamed_70; CCR3-9-e05124-s001.xlsx-Variants_123_Filter_Variants-Unnamed_74
Caption: a pathogenic effect. 14 A full list of detected variants is provided in Table **S1**  Tab S1  Click here for additional data file
Genes (16): ANKRD36 C1GALT1C1 CACNA1I CCDC171 FAT1 IQSEC3 KRT6B MED12 MUC16 MUC5B NBPF1 NCOR2 RP1L1 RRN3 TBC1D4 VPS13A
